Source: Rummagene, which extracts columns of genes from supplementary tables. Genes are given as human symbols even where the study used another organism, and not in the table's order.

Genes (364): MAPK8IP1, CTSA, MOCOS, INSM2, C19orf73, BORCS8, CDH13, SPPL3, MED6, ST8SIA2, SMNDC1, PLXDC1, RAB37, TTC7B, PPP1R1A, CAMK1D, NXPH4, LRRC28, NUAK1, KIAA1549, ASB2, HSD17B12, KRABD4, PRNP, PNMA8B, RCCD1, ZC3H12B, ANXA11, R3HDM2, PROSER3, DHRS11, TTLL12, CYP7B1, MTRFR, PLCB1, RAB12, PPP1R37, WDR44, FIBCD1, PRR36, SNCG, CAMK2G, SYNGR4, MAP3K14, PARD6A, EFNB2, GSK3A, TMX3, REM2, BMS1, USP25, MSANTD4, FBXL16, YJEFN3, B3GLCT, AKAIN1, ADNP2, ZNF267, PKP3, CCR10, NDUFAF6, CNNM1, GART, SLC25A15, CHRNA3, LRRK2, SHISAL1, MTHFD1, WDR25, VPS35, PDXK, OR13A1, YPEL2, SUCLA2, ATP7B, GSR, SAFB, PWWP3B, SOHLH2, HSPH1, WNT5B, LDOC1, BICDL1, MYG1, MAP4K2, CNTN1, P3H3, PDXP, AURKA, GTPBP3, STMN3, PPP4R4, CDKN2A, SCX, JOSD1, PUS1, PI4KA, ZDHHC22, USP5, QPCTL, PPP2R1A, SLC25A17, CEND1, TTC39B, NUDT4, ABCC1, GCAT, ELFN2, ZNF597, GID8, AKAP6, RABGAP1, C2CD4C, GARIN5A, PIP4K2C, TMEM62, FANCA, DSN1, SLC6A15, HAS3, SEPTIN6, SIRT3, AR, N4BP1, PBX4, FAM24B, RTL6, GP6, FIGNL2, UBAP2, LTK, MINK1, DCLK1, CCDC177, CYP26A1, TCF25, ADAMTS8, CABLES2, FBXO21, DET1, SORD, PSPC1, KLHL13, RAP2A, PRMT7, SLC17A7, ACLY, USP31, NOMO3, NONO, TACR2, GRIN3A, PCBP3, KRT17, BTBD2, HTR5A, RRN3, CABYR, IFNAR1, TBKBP1, LHX6, FOXRED1, IPO5, KLHL26, WDR4, DRG2, TMEM74, CASK, SCO1, TMEM268, OAT, DTX1, SLC25A41, UPK1A, STK24, UNC13A, POLR3A, PSTK, KIAA0513, VWCE, GNAO1, CDC50B, SNAPC3, SLC35F2, B9D1, ZNF382, MAGEE1, ZW10, AKR1E2, RTN1, SEZ6L, TM7SF3, CREBL2, NRXN2, PNPO, PPIP5K1, INPP5J, PPME1, LGMN, ZNF74, DDX21, BMAL1, PPP1CA, COPS2, SHF, CMTM1, COL27A1, FOXRED2, GRIK4, SCARF2, AZU1, CA10, CDR2, RASD2, PSMC4, VPS11, HNRNPL, FGF8, SLC35E1, CUX2, RHEBL1, DOP1B, PDZD8, C11orf68, RPTOR, LASP1, UBE2I, LSM14B, MYO5A, FRMD3, FAM171A2, LYPD5, CACNA1H, SLC7A8, ANAPC7, ABCA3, UNC119, STMN2, TUBB4B, CIC, INSL3, KCNG1, RNF215, FANCF, STAC2, NCAM2, GGN, PELI3, ANKEF1, ZNF774, SYT13, TMEM191C, CABP1, CA7, ZMAT4, HLCS, CDH2, PRMT5, GNAS, MYBBP1A, SLC37A4, PIP4P1, ZNF28, COASY, PPP1R3E, NLGN2, BCL11B, RBBP7, ASB8, SEPTIN5, PRSS3, PTER, KLC2, JPH3, HCN2, SIM2, MAP1S, B4GAT1, ARMH4, DEPDC5, PANX2, CRABP1, KCTD14, LY6E, EPS15L1, GSS, HECTD4, ZNF317, LYLDT1, FXYD6, BOLA2, ADNP, FBXO22, PRDM15, TVP23A, RTBDN, TANGO6, MAPK6, DLGAP4, GSTO2, DCAF11, RUNDC1, TPX2, PEAK1, TIGD7, FTSJ1, ADRA2A, ESRRB, C10orf88, TEDC2, RFPL2, ZNF551, FBXO3, CDADC1, PPM1H, FXR2, CACNG8, ANKRD26, ZNRF1, FASN, LZTS3, FOXJ2, FOXH1, CCKBR, KRABD5, KIF12, NPIPA7, CPNE6, RBM18, ARIH1, ADAM11, TIAM1, CS, ENTREP2, TMEM143, TOLLIP, PNMA8C, KCTD13, CARMIL3, SBK1, CARS1, CDC123, KL, HEXIM2, MADD, GRIA3, SUGP2, ARHGAP36, PTDSS1, KIF21A, VSTM2L, PITPNM3, EPS8L2, ESRRA, KPNA2, MLLT3, CCDC32, RMI1, FRAT2, MRTFB, CRTC1, SHANK3, SYNJ1, THUMPD1
Column: elife-70779-fig8-data2.xlsx-Raw_enrichment_results-Unnamed_214
Caption: of the adjusted p-value of each term. See also Figure 8—source data 1 and **Figure 8—source data 2**  Enrichment results of the genes in the consensus module (colored ‘turquoise’)

Genes (368): CAPRIN1, TUBGCP4, ALG11, RPUSD2, ZNF512B, ATP6V0C, SORCS3, GID8, DDX54, SPRED3, TUSC1, MYO5A, MESP2, LRRC10B, DUOX2, SLC9A7, PARN, PJA1, WASHC2C, SYN3, DBNDD1, MTHFD1, SNAPC3, MIS18A, KIFBP, AR, SBNO1, PRR15L, SLC35E1, ZNF219, CBLN1, DUSP5, KCNQ2, GPN3, ASTN2, DGKZ, GSE1, PI4KA, ADPRM, LMTK3, LRRC56, TPSB2, LRFN1, FHOD3, ZNF335, RPS6KA5, EIF4ENIF1, FAM241B, DUSP14, PPP1R3E, CACNB1, NUP50, TTI1, YWHAH, CACUL1, TSPAN18, HACD1, RETREG3, ELK3, CYTH2, MPPED1, SNAPC2, VTI1A, SLC29A2, CDHR1, CSTF1, MAGEC3, CCNA1, RALGAPA1, MIP, EFTUD2, PGRMC1, USP35, ZFP1, MC1R, CAMTA2, BBS4, LENG9, TMEM117, NOL4, TP53TG3D, UBXN8, BAIAP3, STRBP, BAIAP2, CHGA, TMEM266, SLC8A3, C10orf88, C1QL3, EPS8L1, ALDOC, KIAA0753, ZNF610, CDC50B, MED26, BRSK2, ZNF106, ZNF208, NTN4, SLC22A17, PPP2R5B, CHST15, TIRAP, NUDT21, UNC13A, NDRG3, SIM2, DPP3, CELF1, BLOC1S3, LONP1, EIF3C, ASPDH, TBC1D24, R3HDM2, OTUB2, FOXK2, RFPL2, DTX1, HYOU1, DTWD1, NBR1, PKNOX1, ATP6V1G1, ZNF385C, DCAF11, C2CD4C, RASGRF1, ZNF267, NUDCD1, IDH3A, CALCOCO1, EXOSC1, B3GLCT, GATD1, RBFOX2, NPAS1, SLC35C1, UNC45A, CALM3, KCTD17, MAP1LC3A, MEIOC, AKAP10, MRPL10, RTL5, PPFIA3, RABGAP1, DYRK1A, MYPOP, SULT1A4, CKMT1B, TUBB3, PLBD2, EFNB3, PTDSS1, AASDHPPT, TRMT6, MAP3K14, CYP46A1, OPCML, ZNF780B, ZNF682, CCDC3, TRIM3, TSPYL5, MASTL, CRB3, FBXO27, TSGA10IP, ATP9A, ALOX15, ABCC1, RMI2, NBEA, MACROD2, PLCXD1, SLC5A3, ARMC6, SLC25A23, KPNA3, DENND6B, MAST1, ANKRD54, COL27A1, CACNB3, SLC25A42, TBC1D10C, CA4, TMEM63C, TEF, EN2, SRC, ANKRD52, KITLG, CAMKK2, RPS6KA4, POLR3B, SCAF1, RNF34, TMEM255A, NPTXR, ALKBH5, DPY19L2, TBC1D8B, UBQLN1, AGTPBP1, INSL3, CDH3, XIAP, KLHL9, COASY, DLK1, SCRT1, CLSTN3, PAK5, NECAP1, DDX10, DNAJC28, SRP54, COPB1, ORC6, SLC2A13, PAFAH1B3, TM9SF2, FAM174B, MSL1, CIC, CNIH2, HAPLN4, KLLN, EIF3L, UBE2R2, IFT38, AP3D1, SLC35G6, STIM1, SS18L1, TBC1D25, NPHS1, GALNT9, ASPHD2, SKA3, PDXP, CA7, KCNN1, ZNF521, BCR, CRHR1, TOM1L1, ZNF468, RRAD, SCARB1, P4HA3, GNB1L, R3HDM4, EDN3, NALF1, RBM18, SSTR2, DDRGK1, ACLY, SH3GL2, NPM3, ZC3HAV1L, IPO4, ZBTB25, CADM1, SVIP, PIK3R2, CNTNAP1, DOK6, RAB35, TUNAR, OR2C1, SPATC1L, NHS, RTL6, MCMDC2, POLRMT, GNG13, CCDC184, SHC2, ARHGEF25, MTCL1, PSMD13, PRC1, UBAP1, ZNF567, AP2A2, SLC35E4, LYSMD4, CALML3, REXO5, PYCR3, SCARF2, KSR2, DOC2A, TUBA1B, KL, IPO5, EARS2, KCTD2, FNDC3A, ZNF154, NSMF, AFG2B, DPAGT1, TFF3, ATRX, SMC2, PLPP7, NKX6-3, VSTM2B, ZNF559-ZNF177, MMP24OS, SCN4B, HS3ST2, HLCS, BMAL2, HOMER3, ALDH1A2, DACT1, FBXL14, RASGRP2, HAS3, RET, MAP3K9, TERF2, CNTN1, STK24, SLC35G1, CDH24, SNAP29, AP3M1, GATD3, PROSER3, NKX1-2, EPB41L3, SOHLH2, IRF2BPL, KBTBD6, CTU2, IFNAR1, CRTC1, ACVR1B, ACBD4, HPRT1, PPP1R16A, INHBE, THUMPD1, GOT1, HEY1, ZNF235, CAMK1D, CHRNA5, GNB3, EIF5AL1, FAM234B, RBM23, SC5D, LINGO1, APP, SEPTIN6, NECAB2, NSMCE3, GFOD2
Column: elife-70779-fig8-data2.xlsx-Raw_enrichment_results-Unnamed_215
Caption: of the adjusted p-value of each term. See also Figure 8—source data 1 and **Figure 8—source data 2**  Enrichment results of the genes in the consensus module (colored ‘turquoise’)

Genes (368): CHRM4, UBASH3B, PPP1R3E, ZNF623, THAP11, PDPK1, FLRT3, GPX2, CDCA5, ZNF681, CALR, PPP4R4, SLC39A4, PLAA, SBF1, BBC3, UBAP2, SUGP2, SLC25A22, VAPA, ANK1, CITED1, TIMM50, TUBB3, RASGEF1A, CCDC3, ANKRD16, BORCS8, PPP1R16B, SLC16A8, ZNF503, SYNE4, EEF1A2, TMPRSS6, ZNF845, BRI3BP, USP5, CABLES2, EIF3L, MAP1S, HDIP1, RABGAP1, KCNJ1, STAC2, ZDHHC22, KL, PAFAH1B3, GUCY1A2, MMS19, NRXN2, USP31, CDYL2, SLC38A8, ARL4D, ADAM21, SLC12A5, PEAK1, SORCS1, NALF2, NBEA, SH3GL2, UQCC1, MOB2, GLS2, ZNF528, DSN1, MLX, ADAMTS5, DUSP8, CTXN2, KCNH4, RRAGA, CKMT1A, INSM2, C14orf132, SNAP29, CRB3, LRRC4B, KCTD1, ADISSP, DNAJA4, SFTPA2, CACNG2, SLC25A41, RAB37, FAM216A, RTTN, NKRF, CBLN4, ZFP3, SYBU, CDADC1, GDE1, TANGO6, OSBP2, DOC2B, ANKEF1, PNPLA3, TMEM25, POMT1, SPRYD4, EEF2K, HSD11B2, NGB, C1GALT1C1, CDK16, ZNF671, SLX4, CHUK, RRN3, SKIDA1, ZBTB25, KLHL22, CACNA1C, RORA, SLC2A11, CRABP1, IPO4, CYP2C8, VWA8, CHAF1B, BBIP1, TSPYL5, RTL10, PITPNM1, HCN4, DENND1A, MARS1, HEATR3, RNF34, CHRNA3, SLC33A2, USP22, GRK5, HEMK2, BRMS1L, CCNA1, UNC119B, GOLGA8H, PSMC4, PCP4, TACR2, MAP1A, TSC22D3, TM9SF2, SLC29A2, C11orf87, CBX7, PABIR2, NIPSNAP3B, JPH4, ATP6V0C, SMARCA1, CDKN2A, TLCD3B, CDT1, MAPRE2, AFG2B, CLEC2L, CTXN1, ATP6V1G1, CCSER2, SLC25A15, TP53I11, DNAJC28, MINK1, ADCYAP1, CCNP, SLC25A42, LMNTD2, HK1, OAT, MED26, PHOSPHO1, MAPK8IP3, CCDC34, SLC38A1, ARK2N, NARS2, LOC122526780, PCNT, NPIPB12, VAT1, GRIN2B, COL13A1, MAP4K2, LARGE1, CFAP410, KCNIP2, KICS2, FHIP1B, GPR68, SLC2A14, RAB3A, MN1, RIC8B, PIN1, ST8SIA2, NRG1, ARMC7, ASMTL, NPAS4, DPAGT1, ACBD4, STRBP, ZMYM3, U2AF1, RCCD1, GMPR2, EPS8L1, MAPK8IP1, GART, LIG4, SLC22A17, TCEA2, PRMT1, SUGT1, ARHGDIA, MARK4, VPS26B, GABPB1, CNTN1, CRHR1, GRIA3, ARSL, TMPRSS9, RRAD, RAB18, CALM3, MMP21, BRINP1, ARID3C, PRR19, MIEF2, SLC37A1, DDX54, ALOXE3, CALCA, NOB1, PALM, BMP2, NR4A1, TLK2, SREBF2, FBXO31, PANK1, DAAM1, IFT38, RITA1, REXO5, OGFOD1, TMEM200C, KLHL42, KIRREL2, ARHGAP44, HLF, C19orf12, SEPTIN6, NMT1, UBFD1, RFPL2, STK24, PRICKLE1, SPPL2C, URB1, RAPGEFL1, CACNA1H, RAB22A, PNPO, HNRNPL, TMEM38A, SOCS7, MAST3, SHC2, KCNN1, CHTF8, RAI2, TPD52, FKBP11, ALG12, ELK3, PGM2L1, SYT7, CNMD, DAPK1, DBP, PGK1, HACD1, TUBG1, NUP50, PGAP3, LMTK3, COASY, ACTR5, ARL17A, EML1, PNPLA7, RAD51, XKR9, SUDS3, GID8, EIF1AD, RMI1, DACT3, HOMER3, ZNF829, DEF8, CBX5, OPTN, RBM23, NUDT4, POLR2A, DCLRE1A, SPATS2, UBE2L3, LRRC28, HEXIM2, GDPGP1, ZNF658, KISS1R, DDX55, ITFG1, POLE, PSTK, LRRC57, NETO2, M6PR, MINAR1, DCLK1, DOK5, CHRNA4, SNN, ZNF229, NALCN, FJX1, USP11, DLEU7, MTDH, TMEM268, SHH, ZDHHC24, KBTBD4, SLITRK4, C2CD2L, RHOF, CDK17, HLCS, MOAP1, PKP3, DYRK1A, TUBB4A, MADCAM1, MMP24OS, FGF9, MUC6, ARFIP2, LYLDT1, AGAP4, SPRING1, RTL1, SYN3, BOLA2, RGS6, FLOT2, WDR13, PPP6R1, TM2D3, UBE2I
Column: elife-70779-fig8-data2.xlsx-Raw_enrichment_results-Unnamed_216
Caption: of the adjusted p-value of each term. See also Figure 8—source data 1 and **Figure 8—source data 2**  Enrichment results of the genes in the consensus module (colored ‘turquoise’)

Genes (369): ADAM12, IRS2, ARVCF, DYRK1A, WIPF2, CYB561, PPHLN1, SHROOM2, METTL15, GID8, CA12, ACBD4, STAM, POLR3E, FBH1, TM9SF2, RITA1, LDAF1, MEGF8, KBTBD7, CPT1C, ENO2, SHOC2, TUBB4A, CDK20, BAIAP2L2, TPSB2, FADS6, PDXK, SSTR1, TNFRSF13C, RRAGA, MAPT, NPTN, GPHN, ARK2C, ELAC2, PTGES3, PELI3, JPH4, PPIP5K1, DACT3, PKD1, WAC, TGM1, ARMC6, DEGS2, INSL3, MISP, NPIPB12, AP5S1, JKAMP, UPB1, KRT8, HCN2, APAF1, OPTN, DAGLA, PPP1R12C, GNG7, AKAP5, IGSF5, CCKBR, POLR2E, ACSL4, SIRAL2, AMDHD1, SNCG, BRMS1L, HSP90AA1, EVPL, TRIM69, ARNT2, RHEBL1, CDH2, ASB2, C11orf58, CBLN4, MAST3, YJEFN3, SLC24A2, ASTN2, CCDC92, CERK, HEXIM1, PCDH8, XPNPEP1, TMEM63C, LRRC20, LRRC55, USP11, GMPR2, PIK3R2, LMBR1, AMIGO2, GSKIP, ATRNL1, SEPTIN6, MGAT3, EID2B, MAPK1, H4C16, VSTM2B, PRR19, FAM241B, PDPK1, MMD, DOP1B, SLC2A3, DDX28, CHST15, NYNRIN, ARHGDIG, AGTPBP1, CDKL5, ZNF707, ARHGAP20, RASD2, INO80C, ZNF546, KIF5A, CCNA1, ABTB3, STRBP, EXOSC6, B9D1, DUT, SLC37A1, DDX6, ATP6V0A1, MBTPS1, ZNF41, TRAP1, UPF3B, CCNE1, MED31, ARL4D, NUP88, SLC25A23, TM9SF3, NALCN, CWF19L1, CAMTA2, KIFC2, BAIAP3, TIMM10B, CBFA2T3, DCLK1, AP2A1, NUTM2B, PVALB, B4GALNT1, GLB1L3, RETREG3, AMBRA1, MED6, MSC, CDH22, NLRC3, RTL5, C12orf43, FUT1, RASSF7, TXNDC11, FAM174B, HUNK, DOC2B, PGAM5, RAD23B, PRMT5, MAPK8IP2, MORN4, PRKCB, AP2A2, BMERB1, NCAN, DUSP26, APOOL, TMX4, COMMD3, ZNF28, HRK, CS, TMEM38A, MPP3, KANSL2, JPH3, EPB41L3, ALKBH8, ICAM5, UQCC1, CDK17, SIM2, NPAS1, DENND1A, NPAS4, SEZ6, HAPLN4, NUP93, PRDM11, LHX2, TOMM40, RAD23A, SHANK3, INPP5F, NKX1-2, DLG3, DCAF4, PIP4K2B, MEIS3, ABCB9, UBAP1, GNAS, ZNF774, PPTC7, SMARCA1, GRIA3, PRC1, CDR2, CCDC88C, DMXL2, PIP5K1B, PLD3, UBE2Z, ZG16B, HSPA14, CNMD, KRT17, HAUS2, CARMIL3, KREMEN2, CTSD, HAS3, MCOLN1, PPP2R5B, PUS7L, NXPH3, N4BP1, CCT8, ARCN1, PKNOX1, ATP6V0D1, SLC22A17, PTGR3, TOX3, KDM7A, CSMD3, SACS, B3GALT5, LYSMD4, MAFG, LARGE1, TRPM2, OPRL1, VAPB, SPHK2, CTXN2, ERCC2, POLD3, MINAR1, RAPGEF1, MLX, TENM4, TMEM184B, UTP4, MAB21L1, EIF4ENIF1, TUBG2, SNAP25, LRRC14, GPRIN2, CHRNA7, TMEM132C, AP3M2, TOP1, RASGRP2, DNAJA1, SIN3B, RPRML, LRRC56, HES7, RNASEH2B, PABPC1L2B, TMED8, NETO2, NPIPA9, C2CD2L, MPPE1, SYT3, SLC25A15, KIF20B, JHY, TMEM191C, CHP2, ELAVL1, TBC1D30, TACR2, GLS2, STMN3, NOS2, CRABP1, CENPN, PHKB, DGKZ, OCRL, CTSF, KCNMA1, VRK1, LRFN1, P2RX6, MOSPD1, ZNF239, ZSCAN1, ELAVL2, MTDH, RAPGEFL1, IMPA1, RBM12, TMEM268, PRRT2, ACY3, RHOF, HINFP, TOLLIP, ARMH3, IDH3A, FBXW2, CLIP3, PTPRM, FOXRED2, MAPK3, VPS51, RBBP9, GEMIN4, MAMLD1, FGF14, PDE4C, ARSL, KCNH3, XPOT, PITPNB, GALT, IL17RA, SSTR3, GART, FXR2, FMNL1, GCHFR, KCNQ2, TLN2, GABARAPL1, FKBP4, BRSK1, ZNF875, CHRNA3, CES3, LAPTM4B, API5, PLBD2, PCSK1N, CST6, MBOAT7, DGKH, SRRM4, KPNA3, SRC, DUSP8, ZMYND19, TMTC1
Column: elife-70779-fig8-data2.xlsx-Raw_enrichment_results-Unnamed_217
Caption: of the adjusted p-value of each term. See also Figure 8—source data 1 and **Figure 8—source data 2**  Enrichment results of the genes in the consensus module (colored ‘turquoise’)

Genes (367): KCNA4, C17orf100, CYP46A1, SUMO3, ANKLE2, NLK, SCAI, LASP1, TEX30, SPOP, CHRNA5, NOVA1, PTF1A, MUC6, RPH3AL, B4GALT6, ARHGEF25, ACTR5, SETX, INSYN2A, AARS1, LRRC4B, DAPK1, FDXACB1, SACK1H, PIP4K2C, POLR1G, TGFBR3L, RTN1, BCL7A, ZG16B, RASD2, SEZ6L2, CMIP, TUBG1, CCNE1, ST8SIA5, SAMD15, KPNB1, MEGF8, TTC9, PI4K2A, TMEM106C, UPF3B, TIMM22, BBC3, DNAJC5, FDX2, SLC37A4, KLLN, PCP4, TMEM184B, SYT13, CARMIL2, WNT3, SLC47A1, TRIM32, NPAS1, ZNF839, OAT, MEAK7, CUX2, ANKS1B, DENND1A, ADRA1D, CES4A, TESC, IFNAR1, DOK4, PDXP, KCTD17, PRKCB, USP31, CLPTM1, GRK3, RASGRF1, CD99L2, SLC10A5, RNF157, ARHGAP36, DNAJA4, PPM1F, SMARCA1, TRAPPC2, PTPRT, PHF20, TP53AIP1, MYADML2, MAP3K14, TSPAN18, COASY, CD276, MAST3, SLC25A42, MLLT3, LAPTM4B, ELMOD1, ESRP2, SORD, TIAM1, PELI3, PCCA, CAPRIN2, SLIT1, RAB14, ADAMTS10, BRSK2, AMFR, CDK17, NMT2, ADRA2A, ABCC1, GLB1L2, ACP2, STS, TAFA5, TACC2, DIRAS1, ZNF41, RTL9, NCR3LG1, UBE2I, TMEM62, KPTN, RNF34, HPS6, CELF2, RAE1, SSBP4, ISM1, CACNB3, UNC5D, EEF1A2, TUSC1, ADCY9, PHLDA2, NUTM2E, SLC25A17, EIF2S1, FOXJ2, PTPRM, ABRAXAS2, PIK3R2, PKMYT1, ITFG2, LOC102724594, KRT18, CUL2, COX10, FOXRED2, UNKL, SF3B2, CBLN1, PRDM4, HEXIM2, DEAF1, FAM241B, GALR1, ZNF529, SLC35A2, SIM2, ZNF689, RAB3A, HAPLN4, BCL11B, MOAP1, TBC1D22A, SPTB, SEC23A, RAB12, PRIM1, APAF1, ANKRD42, SLC9A6, SFTPA2, CFAP61, ARID3C, PRPF40B, TM2D3, TRIM3, SEPTIN3, SULF2, SPAG4, ZNF569, ABITRAM, SCARB1, UBE3C, LEO1, LRRC37A, SLC37A3, SDR9C7, DDX24, ERICH5, PGAP6, IFITM10, CKMT1B, PBX4, ELK1, GRIP1, SLC25A15, RPAIN, ZSCAN22, PITPNM3, DDX6, WASHC2C, WARS1, PKNOX1, CACNA1B, TRAP1, HRK, CSNK1G1, HAP1, THOC5, OCEL1, TIMM50, PDZD7, ARNT2, TANGO2, GNS, CDR2, CCR10, FEN1, PSMC4, TOM1, CHTF8, TSHZ3, TM6SF2, FOXH1, LMNTD2, TMEM117, ASTN2, ZNF780A, CHRM5, UNC45A, RETREG3, MAP4K2, HSPA14, ACE, JOSD1, H2AJ, SPIDR, PTGES3, CRB3, MPP3, CNFN, ZC3H7A, UBE2L3, STAU2, CARMIL3, ARHGEF7, CBX7, DHDH, CHRDL2, HLCS, CHD3, CIT, CEMIP, TMEM191C, INTS6, AP1G2, CPNE6, ABCG4, SHANK3, HINFP, VPS18, AP2A1, GLT1D1, KCNE2, DPP3, PLCXD1, PDE4C, PHOSPHO1, SOHLH2, SPIN1, ZMYM3, PLPPR3, PABIR1, TPM1, CDCA5, ZNF468, SH3KBP1, TMEM121B, IL11, ITFG1, TGM1, PCDH8, PRDM15, PHF24, COPS2, ZNF215, SLC7A8, PLBD2, PPP1R12C, HS3ST2, HEXIM1, PABPC1L2B, LHX2, ZNF778, MZT1, ZNF711, NACC1, ST8SIA2, U2AF1, TUBA1B, CAPN1, SLC37A1, EIF2S3B, ZKSCAN2, TNFSF9, MAZ, MPP2, SLC12A1, SHANK1, AQP7, GIT1, UBE2S, UTP23, CPAP, AKAP11, RANGRF, VWA8, CACNB2, EFNA2, FOXD4, DEPDC5, POLRMT, RABGGTA, COL13A1, RNASEH2B, NUMBL, CFAP410, AFG3L2, HTR7, ABHD8, KLHDC4, GAL, XPNPEP2, HSPA8, KREMEN2, GFRA1, SLC39A6, CCDC87, THUMPD1, PRICKLE1, SYT15, LIAT1, SMNDC1, NOG, WIPF2, LONP2, NGB, TERF2, DOC2B, PABPC1L2A, MARCHF9, RAB26, RBP5, LRRC28, RTN4RL2, CHRM4, LSM14B, PITPNM2, KCTD2, PNMA1, SPRYD4, RNF113A, SPOCK2
Column: elife-70779-fig8-data2.xlsx-Raw_enrichment_results-Unnamed_218
Caption: of the adjusted p-value of each term. See also Figure 8—source data 1 and **Figure 8—source data 2**  Enrichment results of the genes in the consensus module (colored ‘turquoise’)

Genes (365): ARHGEF25, CHRNA3, KIAA0753, DNAJB6, FLYWCH1, GABRQ, BCR, FGF22, SP6, KCNJ11, ARFIP2, FAM117A, AVPI1, DOP1B, ST13, SFXN3, POP1, ABHD8, CEMIP, MCOLN1, REXO5, PGBD4, TRIM32, GSPT1, CELF1, AHSA1, PRNP, PUS7L, PHF24, RBFOX2, FAIM2, CDK20, ZNF628, BRI3BP, GPRIN2, OCRL, SLN, EML1, NAPA, TSHZ3, HERC1, SFTPD, TESC, ZNF845, RCCD1, PRPSAP1, TUBB8, LHX2, CRABP1, RAD21, TMEM245, GPX2, PPP1R3E, MARS1, PARD6A, CPNE6, QPCTL, B3GAT1, ADAMTS13, TPCN2, MCU, DCX, HDHD2, ZNF793, PTPRE, IGLON5, KIF11, PABPC1L2A, BAIAP3, GRINA, NECAP1, CYP46A1, B4GAT1, NMT2, SSBP4, KCTD13, ZNF213, RAB3A, SKIDA1, PGAP6, TRAF3, UPF2, HUNK, TEX29, MAP1S, MINAR1, TAC3, EARS2, SYT12, CLCN7, PPP2R5B, KLHL9, MYRFL, CTSF, PMEPA1, PDE4A, ELFN2, DGKH, CACNG3, INCENP, RALBP1, PBX4, GPC3, CCNA1, PLA2G15, TM6SF2, LHB, SCAI, ANKS1B, UBE2W, ZNF473, ABR, KRT17, FAAP24, MAP3K10, WBP11, ABRAXAS2, IFIT1, CARS1, NOB1, CORO7, OLFM4, GALR3, PHLDB3, YWHAH, CCNDBP1, TIGD3, TMEM229B, AFF2, VPS51, EPB41L1, COL13A1, BBC3, COL2A1, SBNO1, RASSF7, NAPB, TTC19, VTI1A, KCNJ4, KCNH6, C1GALT1C1, AQP3, PPM1F, FBXO31, INTS6, LIAT1, NDEL1, AIFM2, ATG13, SEZ6L, SLC37A1, FBXO21, JPH4, MOCOS, NONO, SLC38A6, TCEA2, ZNF570, CHAC1, FAM171A1, USP25, SPRING1, PRRT2, VAT1, SUMO3, EGLN2, KCNG2, HECTD4, CLSTN3, ELK1, TRAPPC6B, CDT1, XRRA1, TAFA5, TASP1, CNTNAP1, ANKRD27, FAM24B, DYRK1A, NYNRIN, CHIC1, TCF20, TUB, EPS8L2, DUOX2, CALB2, HS3ST4, GCAT, GRAMD1B, PRIM1, DGKE, TOLLIP, MCM4, TUBG1, PRDM10, PHF20, NECAB2, C2CD2L, WDR25, UPK2, MTRF1, FOCAD, MAP3K9, DNAJB5, SNAPC2, SHROOM2, DNAL4, CHM, SHC3, SPATA2L, APBA1, STARD5, TBC1D30, CTSD, DAB2IP, ANO4, AZU1, PPP1R16B, CCNY, DNAJA1, RAB40C, OTUD5, NXPH3, SLC5A3, PKMYT1, TMEM255A, ERICH5, MPP2, ALG12, RNF26, PIK3R2, ATP8A2, BRF2, VPS53, USP31, ZNF132, APAF1, PPP1R37, ASMTL, EFNB2, KDM2B, SART3, SLC35C1, COPS2, RABGGTA, LYSMD4, PKNOX1, TMEM132D, THNSL1, FRAT1, KCTD17, CBLN1, ZNF829, PLXDC1, FAM174B, DCTN5, APC2, PRH1, U2AF1, SYT5, BORCS8, ATP7B, TUNAR, PTPN20, NOL4, SLC25A15, CRHR1, SMARCA2, AKAP10, DPP3, RAB15, RHNO1, MOB2, TPTE2, BRINP1, SYAP1, DLG2, TTC12, KPTN, PHKB, SEH1L, ZNF626, CKMT1A, KLF5, GNAZ, RNF215, ABCG4, SRSF6, RAB35, DCAF11, RND1, ARL14EP, PEX26, GALK2, HDAC5, SAMD10, PDE4C, PDXK, IER2, ZNF630, MKRN1, ARL2BP, SS18L1, CFAP119, ADCY9, HS3ST2, PRPH, FMNL1, MMP21, TUBB4A, HEXIM2, RASD2, SPRYD3, ZFAND1, RPRML, MAP7D2, RPH3AL, ZNF512B, AMN1, DUSP5, MTCL1, INSYN1, VPS33A, ACLY, CCDC188, KCNAB3, SLX9, KCNB1, ZNF410, TMEM97, ASGR1, EID2B, SPMIP5, JPT1, UTP4, TMEM59L, UBR7, THOP1, LRRC36, CASKIN1, KATNB1, GLS2, ACR, YPEL4, CYP27B1, CORO6, PIF1, KLK5, NOTUM, HEATR3, LRRC37A2, SLC25A14, HLCS, TP53I11, PIN1, MIEF1, PPP1R16A, PPRC1, MAPK6, HSPA5, MACROD2, UBE2S, ENOX1, COCH
Column: elife-70779-fig8-data2.xlsx-Raw_enrichment_results-Unnamed_219
Caption: of the adjusted p-value of each term. See also Figure 8—source data 1 and **Figure 8—source data 2**  Enrichment results of the genes in the consensus module (colored ‘turquoise’)

Genes (365): SNTG1, RACGAP1, GALK2, CBFA2T3, BRINP1, AKAP11, DNAJB5, SSBP4, ZNF546, SLC16A8, HCCS, KLK10, PTPRN2, SPOP, SLC66A2, CKS2, ENTPD6, EPN1, CHRNA5, GID8, ANKRD13D, ZC3H7B, MROH1, PHLDA2, B4GALT5, RNFT2, ABCG4, KAZALD1, NOLC1, USP31, GSKIP, RNF26, NIPAL2, IQSEC3, ZNF675, RAB22A, GFOD2, CACNG4, UNKL, LBHD2, DLG4, RFPL2, DNM1L, NALF1, PORCN, TUBA8, SCN3B, NAPA, PRMT7, PDCD7, NPTXR, ZNF57, AKAP1, JOSD1, LONP2, CDKN2A, DUSP8, RHOF, CACNB1, VAT1, MBOAT7, SEC14L4, ADCK2, TTC39C, BRSK1, ADAD2, RHBDL1, INTS5, TMPRSS6, KLHL26, SPATS2, RLIM, MYH10, CCDC184, ZNF575, LIAT1, LIN52, ZNHIT2, IDS, DDA1, AARD, SCAI, CLDN6, ALG11, CORO1C, ABCC8, BLTP3B, PFKM, RRM1, KLHL13, TMEM117, MN1, TLNRD1, CABLES2, PLK5, C10orf88, SLC25A45, TDRD12, PCNT, CDKN2D, ZSCAN29, U2AF1, FRRS1L, FANCA, VCP, RAB3A, RPH3A, PANK1, SAMD10, EVL, ASMTL, C1GALT1C1, G6PC3, FBXW2, B3GALT5, COASY, CHAF1B, ANXA11, KREMEN2, PCDH19, MAPRE2, CARMIL3, NCAN, TCEA2, DOC2A, CCDC87, ZNF248, CDIPT, OPRL1, USP22, DCLRE1A, ZKSCAN2, KLHL34, SERP2, SIRT4, SLC29A2, M6PR, ZNF74, NOP9, SLC12A6, ICAM5, CYGB, PCSK2, JPH3, RILP, CNTNAP1, ZW10, ARF3, B4GALNT1, CYP2A6, CLP1, PRR4, TRIM69, CDCA5, AQP7, LRRC4B, GSG1L, BRSK2, ACTR6, KLHL9, CTIF, ADARB1, SLC2A14, WARS1, FITM2, ADSL, WIF1, ECD, LDAF1, FBXO33, FAM180B, SLC2A11, TMUB2, PKNOX1, COMMD3, RAC3, SLC25A15, KSR2, SLC33A2, RAI2, LIN7B, KIF5A, CYP1A1, SLC35F2, HSPA12A, LMO7, ZNF626, CACNA1A, GPATCH1, ZFYVE27, MMP17, DNAJA3, MMP21, AACS, BCR, FAM171A1, STRN3, GALR2, STK26, LMO1, GEMIN4, DHRS2, MMP15, DLK1, SOX1, PRC1, PHLPP2, GPR158, HPRT1, EXOC6, RTF1, MAPKAP1, RPGRIP1L, PACSIN2, DENR, XIAP, TPBGL, MPHOSPH8, ARSL, TTC9B, USP2, FBXO21, SYT15B, SLC8A2, POP1, R3HDM4, RNPS1, KCNMB4, PDE4C, UBFD1, CDC50B, MIS18A, LRRC37B, NSF, MINDY3, SYT15, RCN1, LRRC28, TMEM70, LRRC20, GCAT, SLC2A6, DPF1, PNMA6A, APLP2, MTFMT, ALG12, TOP1, VLDLR, RABGGTA, CENPV, TSPAN9, ZNF630, NOVA1, RAB15, SPIN1, DEAF1, SYTL2, TBKBP1, CHP2, VPS53, ANO1, DOP1B, RGS6, TOX3, PRDM11, HOMER3, SEC61A2, RBM20, ASB7, CCDC106, CX3CL1, ASH2L, PTPRO, MEX3B, RAB40C, EXOSC6, TMEM143, TCERG1L, ATP7B, KLHL1, DLGAP4, ZDHHC24, ITGA3, CAMSAP3, VSIG10L, PTGES3, CORO7, PBX4, SLC16A7, VAPA, SLC37A4, FOXRED2, RALBP1, TRPM2, NHSL2, RRP1B, APP, RASGRF1, TMEM229B, CDK8, OR1F1, SHF, ZDHHC15, MAMDC2, PARPBP, NDUFAF5, ZMYND11, HAP1, TIMM10B, PANX2, GATD1, ALKBH1, DGKH, FBXL19, ACTN1, NKPD1, PRSS3, VAMP2, GNB5, ADAM12, TNFSF9, MPP3, LOC122526780, KCNN1, SHISA9, GALR3, NRSN2, LIG4, DMXL2, PALM, ELAVL1, DDX55, PVALB, FHOD3, CALCOCO1, DCAF11, CRY2, ENOX1, JPH4, MAPK8IP3, UNC79, SLC37A1, YWHAB, ZNF385C, DMWD, CKAP5, MAP3K14, PNPO, SARM1, FLRT2, NAB2, SLC23A2, EPB41L1, RALYL, HSD11B2, PTGES3L, CATSPERG, UROS, GRIPAP1, LHX6, ARNT2, FRAT2, MTRF1, HSPA5
Column: elife-70779-fig8-data2.xlsx-Raw_enrichment_results-Unnamed_220
Caption: of the adjusted p-value of each term. See also Figure 8—source data 1 and **Figure 8—source data 2**  Enrichment results of the genes in the consensus module (colored ‘turquoise’)

Genes (363): SUGP2, ARL4D, GTPBP3, PDE1B, CAPN1, SIM2, CFAP20, BBIP1, CARMIL3, SCML2, LTK, NCAPG2, VPS53, CCNP, GNAL, COCH, BCL7A, DYM, HOMER3, DPYSL4, ZNF780B, SYNGR4, ZFP92, PLD3, CEND1, PLEKHA5, VAPB, RRP1B, ULK3, NOVA2, CA13, CSTF2, RAB14, SLC30A4, PSPC1, ACTR6, EPN1, VSTM2B, NRGN, PDCD7, NDFIP2, REXO1, TCP11L1, ACTN1, YBX2, NEXMIF, MARCHF9, CREBL2, PFAS, KCNH4, UPB1, EPS8L2, RFC5, FAM171A2, ZNF25, URB1, LBHD1, GPI, ADAM12, LIG4, SLC2A3, ELOVL3, ZNF628, DCAF4, YARS2, SLC39A9, EPB41L4B, PTF1A, GALC, NOS1, POLR3F, GALR3, MFSD11, ZKSCAN2, TMOD2, SPTBN2, ZNF682, TAFA2, ME3, THAP11, WARS1, RBM11, SHC3, EFL1, PCBP3, SUMO3, OTUB2, KCNV2, SVOP, SBK1, GID8, RBM18, KANSL2, BRAF, RTL1, PPP1CA, LARGE1, LOC102724594, EIF5, HSPA5, SPIRE2, GGN, RASGRF1, TGM1, PRDM15, KCNH3, DCTN5, SEL1L, IL17RA, BLOC1S3, CHGB, PBX3, ZNF778, FBXW2, KCTD13, SIAH3, NIPAL2, GAD2, ZNF470, TMEM229B, CARMIL2, MED31, TBC1D25, CRTC1, PDXK, LRRC14, SHANK2, CYP26A1, NLK, SLC16A8, C19orf73, NAB2, EXT1, IL34, YWHAB, PRKCB, MTRFR, MCHR1, MACROD2, FKBP11, VPS33B, NNAT, ZNF215, NPTXR, UBE2R2, WDR24, LRRC55, CSTPP1, TUSC1, BTRC, GNPTAB, FAM163B, PKNOX1, RPA1, PDXP, SYT13, ABR, HSP90B1, UNC13B, PLPPR3, SFRP5, KLK5, C11orf71, NAPG, MTHFD1, SPOCK2, AQP3, LRIT2, UNC119, KCNC1, HAPLN4, SBF1, ADAMTS5, CDC123, ULK1, TOMM34, ZDHHC5, CDHR1, KCTD4, CCKBR, CLCN7, PIK3R2, DLGAP4, OGDHL, THY1, CBFA2T3, MINDY3, PARP11, ACLY, CPNE6, CBX6, CTSF, PSTK, ZSWIM4, HRK, SIPA1L3, STIM1, NXPH4, STS, VCP, VRK1, MDGA2, GPC3, ABCA3, SMARCA1, MOV10L1, YEATS4, WASF3, EEF2K, PTPN20, PTGES3L, AGAP2, CABIN1, SCYL1, AKAP11, NELL2, ZNF821, WDR25, MLX, CAMSAP3, NPAS4, XRCC1, DDX10, NRIP1, SLC39A6, SLC35E4, KCTD17, DUOX2, GAS7, SPATA2, ZNF77, CYP2A7, SMPD3, HDAC5, SSBP4, TLCD3B, KBTBD6, TFE3, TRIM37, NYNRIN, CHP2, CDIP1, CARM1, DNAJC9, SYNDIG1L, KRTAP5-1, STX1B, PDK2, NOP9, AARS1, PYGB, FTO, VPS51, PTPRT, AP4S1, SP6, TUBGCP4, MAPK8IP1, PPP2R1A, KCNN4, DDN, RRP12, KISS1R, RHOT1, KCNJ4, DGKH, SPTLC1, RBFA, MAPKAP1, ALG11, KREMEN1, SPINT2, CERS3, SMARCD1, STAR, HYOU1, LPCAT4, N4BP1, OPCML, TEF, INSYN2A, RNF157, YIPF2, WDR88, DCAF12L2, DUSP8, KPNB1, OPRK1, U2AF1, KLHL35, MZT1, USP2, GNAO1, LRFN5, KCTD1, USP10, TIGD7, MYO5A, KCNS2, CLDN6, CRHR1, TIMM22, ZWILCH, CKAP2, TRUB1, FASN, SERP2, SCX, PRR36, LILRB5, JPH1, F7, PTPRR, DTWD1, MEX3B, KAT7, FTSJ1, ARSG, ZFAND5, ERC1, CELF4, MRTFB, RUNDC1, ELL, TRAPPC2, MPP2, CD99L2, RNF26, GPATCH1, CABP1, TTLL12, DNAJC5, DDX54, FLCN, ZNF649, ZNF681, SCARF2, TRIB3, PABIR2, SYNGR3, HS3ST4, PTER, RPS6KA6, TM2D3, TRIM66, ZNF541, DOK4, IRS2, PDZD8, TMEM132C, GNB1L, CDKN2A, ZNF562, PIP4K2C, WDR44, TMED3, NFE2L1, HTR7, DIP2C, GABARAPL1, CRYM, STAC2, MBTPS2
Column: elife-70779-fig8-data2.xlsx-Raw_enrichment_results-Unnamed_221
Caption: of the adjusted p-value of each term. See also Figure 8—source data 1 and **Figure 8—source data 2**  Enrichment results of the genes in the consensus module (colored ‘turquoise’)

Genes (364): BOLA2, PELI3, BEGAIN, CACNB3, DGKZ, SYP, HSP90AA1, ZFYVE1, TNK1, ZSWIM9, GATD1, SPTBN4, ZNF512B, MAPK6, VAC14, MAPKAP1, SHOC2, CACUL1, MAPT, GLOD4, INSYN2A, CLEC4G, ATP2B3, C1QL3, PRKCB, GDPD5, ACOT9, PDXK, FLRT2, SRP54, SLITRK5, SPRED3, PITPNM1, RABGGTA, PGRMC1, CTSD, GRIK5, BAIAP2L2, RPRML, MAPK8IP1, U2AF1, UBE3B, SACS, SUCLA2, SSTR2, GNAL, CKS2, GPR12, ADPRHL1, SNX32, PRPSAP1, FLRT3, ATP6V1H, RUSC2, FAHD1, BORCS5, GPR158, CBX6, YWHAZ, TOMM34, CAMK1D, PARG, ENOX1, SLC1A1, PEX26, USP25, FBXW8, SYNJ1, MOCOS, SCO1, CADM1, SGSM1, EBF3, CSDC2, SV2B, CPEB1, OR2C1, ABR, CAPN1, ZNF181, TRMT61A, ADNP2, PARD6A, CRK, COASY, PHLPP2, PKNOX2, CPNE7, PPFIA3, UBAP2, PDCD2L, UNC13A, STRN3, AMFR, FAM219B, RTN4RL1, SRSF6, MINAR1, WNT5B, TOP6BL, SLC38A1, SYS1, UNC119, RACGAP1, NRIP1, LARP4B, SSBP4, WSB2, MGAT5B, ZNF235, SLC27A2, PRR15L, REX1BD, LTBP4, DAB2IP, MEIOC, BAG4, LRP3, SPINT2, YPEL2, RTL8C, GDAP1, PALM3, KLHL22, NUDT21, RASL10A, UBE2Z, NLRP2, ZNF714, ZFP91, GOLGA7B, CSNK2A2, TPX2, PPP4R4, PTER, ZNF582, CYP27B1, HLCS, NOL6, C9orf40, USP2, PARN, ARK2N, NRIP3, RBFOX2, ACP2, ITGA3, SLC37A1, ZSCAN5B, PDE2A, MYO5B, CFAP20, PRSS8, BECN1, ASB7, TEDC2, ANKRD26, EFL1, VWA8, C17orf100, RRP1B, PSMD7, RUNDC1, KIAA0513, CCSER2, DNAAF2, EML1, IRGQ, SERGEF, VPS26B, TLCD3B, CSNK1D, NUDT15, C19orf12, SCARB1, CALM1, CHORDC1, NXPH4, RBP4, GRIK4, RITA1, ZNF385C, ARMC6, FBXL16, MGRN1, KDM8, WWP1, IFITM10, MARK4, ELFN2, CMAS, PPP1R9B, CCDC87, KLK10, RAB14, SLC35A2, TOM1L2, KSR2, RHBDL3, FAM222B, EDC4, VSTM2B, HS3ST4, CHMP1B, MAPK8IP2, UNC13B, CCDC177, TBKBP1, GATD3, HDAC5, FOXD4, STK32C, IARS1, ZKSCAN2, HROB, PANX2, SCRT1, SPPL3, TMEM178B, APBB1, SYT15B, CKAP2, TGFBR3L, AP1S2, CILP, GALNT16, TRHDE, PUS1, IRS2, GLT1D1, DDX55, MAGEE1, THY1, HOMER3, PKD1, KCNMB4, OSBP2, ADORA2A, KLF5, SMIM17, FBXL20, RHEBL1, STXBP6, SLC25A22, IGFL4, KCNS2, KCNQ2, HPRT1, CDH3, CHP2, RWDD2B, ZNF610, ZNF106, TIMM8A, ZDHHC15, ESYT2, PPM1H, TRIM66, EXOSC1, PNPLA5, FOXJ2, BMP2, DSN1, MICU1, GABRA3, PARPBP, CNMD, NOVA1, CILP2, CBX7, PLAA, CHST15, ARHGEF25, SCRT2, SUGP2, GLT8D2, RALGPS1, ZNF48, RTN4RL2, LTBP2, ELL, SMARCA4, CDKN1B, KCNJ14, ELAVL2, SAMD12, GNAS, RANGRF, CDH2, BRD3OS, ARNT2, CDKL5, B3GNT4, ARVCF, CPEB3, ERICH6B, ARPP19, ARG2, TIGD3, SLX9, CCND2, PBX3, MARCHF9, VCPKMT, LCTL, PCNT, ZBTB25, RRM1, SLC12A1, PTPN3, TIMM29, BICDL2, PPP3CB, KLF16, NEURL4, R3HDM4, ARHGEF7, PPP1R1A, DDN, GNPTAB, SHROOM2, CBLN1, VPS11, TP53BP1, CDR2, ST13, GALR3, POLR2E, FGF8, CLCN4, TTC9C, HNRNPL, TLE6, SHFL, RTL8B, DCAF11, GRK3, ATP9A, TCF25, RBBP9, MAP3K10, MPP3, ATRNL1, GBF1, NBR1, CDIN1, TMEM184B, OCRL, LETMD1, RABGAP1, TBC1D25, CHM, JOSD1, PKP2, ZNF174, ZNF33A, ARHGAP20, TTI1, HS3ST2, CSTF3, SLC30A4, R3HDM2, ARHGDIG, UTP14A
Column: elife-70779-fig8-data2.xlsx-Raw_enrichment_results-Unnamed_222
Caption: of the adjusted p-value of each term. See also Figure 8—source data 1 and **Figure 8—source data 2**  Enrichment results of the genes in the consensus module (colored ‘turquoise’)

Paper: PMC9005191 (part 25 of 167)
